Gene lists read by software from the paper's tables and supplementary files (Rummagene). Names were converted to human gene symbols, whatever the organism studied; row order is not kept.

Genes (26): NOS2 GATA3 IL10 SOD2 CCL3 IL4 HSPBAP1 CCL2 MMP9 TGFB1 SOD1 HSPA1A TNF CXCL8 IL13 TRAF6 NOS3 PTGS2 CXCL16 IL6 HSPA6 CCL4 IFNG IL1RN IL1R1 CCL5
Column: 12170_2015_Article_463.nxml--Gene_symbol
Caption: for underlying processes, such as endothelial dysfunction, oxidative stress, and inflammation are relevant (Table **1**)  Common inflammatory markers, included in this review, and their biological functions relevant for atherosclerosis and physical activityCCL2CCL3CCL4CCL5CCR2, 3, 4CXCL16NOS3GATA3GPXHSPBAP1HSPA1AHSPA6NOS2IFNGIL1RNIL1R1IL10IL13IL1A/IL1BIL4IL6IL8MMP9NADPH oxidasePTGS2SOD1SOD2TRAF6TLR2, 4, and 7TGFBTNF

Paper: PMC4439514
